Paper: PMC7136474
Source: Rummagene, which extracts columns of genes from supplementary tables. Genes are given as human symbols even where the study used another organism, and not in the table's order.

Column: Data_Sheet_1.docx-0-gene
Caption: (β-actin) mRNA was used as the endogenous reference control. Primer sequences are listed in **Supplementary Table S1**  Click here for additional data file
Genes (8): ABCC3 ABCC4 ANKRD1 CCN1 CCN2 CYP7A1 CYP8B1 YAP1
